Gene lists read by software from the paper's tables and supplementary files (Rummagene). Names were converted to human gene symbols, whatever the organism studied; row order is not kept.

Genes (45): ABCC8, ADAMTS9, ADIPOQ, ARL15, BCAR1, BCL6, BMP8B, CCNT2, CDKAL1, DGKQ, DMRTA2, ELAVL4, ETV5, FAH, FBXW7, GINS4, GLIS3, HEYL, HMGA2, HNF1A, HNF4A, IGF2, INS, KCNK17, KCTD15, KIF11, LINGO1, MFGE8, MIER3, NDUFS4, PABPC1L, PHF23, PLA2R1, PRDX3, PTHLH, RND3, SLC2A4, SOCS7, SPPL3, STK38L, THADA, TLE1, TM6SF2, UPF2, ZMIZ1
Column: v1.xml-Table_1-Gene

Genes (35): ADAMTS9, ANK1, ANKRD55, AP3S2, ARL15, BCAR1, CDC123, CDKAL1, CILP2, DUSP8, FAF1, GLIS3, GRK5, HMG20A, HMGA2, HNF1A, HNF1B, HNF4A, IGF2BP2, KCNJ11, KCNK16, KLHL42, LPP, MACF1, MAEA, PEPD, RBMS1, RND3, SLC16A11, THADA, TLE1, TMEM154, TMEM163, ZFAND6, ZMIZ1
Column: v1.xml-Table_1-Locus

Paper: PMC5402869
